Gene lists read by software from the paper's tables and supplementary files (Rummagene). Names were converted to human gene symbols, whatever the organism studied; row order is not kept.

Genes (5): CAT GPX1 HMOX1 SOD1 TJP1
Column: mmc1.docx-0-Genes
Caption: Multimedia component 1

Paper: PMC10300065
